Paper: PMC5771622
Gene lists read by software from the paper's tables and supplementary files (Rummagene). Names were converted to human gene symbols, whatever the organism studied; row order is not kept.

Column: pone.0191407.s003.docx-0-Transcript
Caption: of cDNA samples (primer sequences, annealing temperatures, efficiencies, and product lengths are shown in **S1 Table**)  Primers used for qPCR and their efficiencies*.*Primers were selected using Primer3 and NCBI’s Primer Blast. All efficiencies were within the range of 0.90–1.10. (bp = base pair, Eff. = efficiency, Prod. = product, Temp. = temperature).(DOCX)  Click here for additional data file
Genes (6): CD177, CXCL8, GAPDH, GBP5, NAAA, SERPING1
